Paper: PMC10232425
Gene lists read by software from the paper's tables and supplementary files (Rummagene). Names were converted to human gene symbols, whatever the organism studied; row order is not kept.

Column: 41467_2023_38113_MOESM2_ESM.pdf-6-Unnamed_3; 41467_2023_38113_MOESM2_ESM.pdf-6-Unnamed_4
Caption: the other, anonymous, reviewer(s) for their contribution to the peer review of this work. **Peer reviewer reports**  Peer Review File
Genes (20): AKAP13, APOBEC3B, ARHGAP45, ARHGDIB, BCAT2, BCL2A1, CENPM, CTSH, EBI3, HIVEP1, MYO1G, NISCH, P2RX7, PUM3, RESF1, SP110, SSR1, TOR3A, TRIM42, WNK1

Column: 41467_2023_38113_MOESM2_ESM.pdf-7-ERAP1; 41467_2023_38113_MOESM2_ESM.pdf-7-ENSG00000164307
Caption: the other, anonymous, reviewer(s) for their contribution to the peer review of this work. **Peer reviewer reports**  Peer Review File
Genes (24): ARHGAP45, BCL2A1, CD19, DPH1, FUCA2, GEMIN4, HEATR1, HMHB1, HMSD, LY75, MR1, MTHFD1, P2RX5, PDCD11, PI4K2B, PTK2B, SLC19A1, SLC1A5, SON, SWAP70, TEP1, TRIP10, ZDHHC12, ZNF419

Column: 41467_2023_38113_MOESM5_ESM.xlsx-SD3-Supplementary_Data_3_Genes_investigated_from_targeted_panels_for_myeloid_associated_architecture
Caption: GvL effect. We thus analyzed a cohort of 494 patients (median follow up 27.5 [**1**)  Supplementary Data 1-8
Genes (41): ASXL1, BCOR, BCORL1, CALR, CBL, CEBPA, CUX1, DDX41, DNMT3A, EP300, ETV6, EZH2, FLT3, GATA2, IDH1, IDH2, JAK2, KDM6A, KIT, KRAS, LUC7L2, MPL, NF1, NPM1, NRAS, PHF6, PRPF8, PTPN11, RAD21, RUNX1, SETBP1, SF3B1, SMC3, SRSF2, STAG2, TET2, TP53, U2AF1, U2AF2, WT1, ZRSR2

Column: 41467_2023_38113_MOESM5_ESM.xlsx-SD5-Supplementary_Data_5_Immune_gene_set_studied_through_whole_exome_sequencing_analysis; 41467_2023_38113_MOESM5_ESM.xlsx-SD5-Unnamed_4
Caption: GvL effect. We thus analyzed a cohort of 494 patients (median follow up 27.5 [**1**)  Supplementary Data 1-8
Genes (392): ABCE1, ACE, ACTR10, ACTR1A, ACTR1B, ADORA2A, AKTIP, AP1B1, AP1G1, AP1M1, AP1M2, AP1S1, AP1S2, AP1S3, AP2A1, AP2A2, AP2B1, AP2M1, AP2S1, AP3B1, AP3D1, APOL6, ARF1, ARG1, ARID5B, ARL4A, ATF1, ATG5, AUTS2, AZGP1, B2M, BANK1, BATF2, BCAP31, BPGM, BTG1, BTLA, BTN3A1, BTN3A2, BTN3A3, C1R, C1S, C2, CADM1, CALR, CANX, CAPZA1, CAPZA2, CAPZA3, CAPZB, CASP1, CASP3, CASP4, CASP7, CASP8, CCL19, CCL2, CCL21, CCL5, CCL7, CCR7, CD1A, CD1B, CD1C, CD1D, CD1E, CD200, CD207, CD209, CD27, CD274, CD276, CD36, CD38, CD3D, CD40, CD40LG, CD48, CD68, CD69, CD70, CD74, CD80, CD86, CD8A, CDC34, CDKN1A, CENPE, CFB, CFH, CHUK, CIITA, CLEC4A, CLEC4M, CLTA, CLTC, CMKLR1, CMPK2, CMTR1, CREBBP, CRTAM, CSF2RB, CTLA4, CTSD, CTSE, CTSF, CTSH, CTSL, CTSS, CTSV, CX3CL1, CXCL10, CXCL11, CXCL9, CYBA, CYBB, DCTN1, DCTN2, DCTN3, DCTN4, DCTN5, DCTN6, DDX60, DHX58, DNM2, DYNC1H1, DYNC1I1, DYNC1I2, DYNC1LI1, DYNC1LI2, DYNLL1, DYNLL2, EBI3, EDNRB, EIF2AK2, EIF4E3, ENTPD1, EP300, EPSTI1, ERAP1, ERAP2, FCER1G, FCGR1A, FCGR2B, FCGRT, FGL2, FOXP3, FPR1, GBP4, GBP6, GCH1, GPR18, GZMA, GZMM, HAVCR2, HELZ2, HERC6, HFE, HIF1A, HMGB1, ICAM1, ICOS, ICOSLG, IDE, IDO1, IFI30, IFI44, IFI44L, IFIH1, IFNG, IKBKB, IKBKG, IL10, IL10RA, IL12A, IL12B, IL13, IL15, IL15RA, IL18, IL18BP, IL1A, IL1B, IL2, IL27, IL2RA, IL2RB, IL4, IL4R, IL6, IL7, ISOC1, ITGAV, ITGB5, ITGB7, JAK2, KIF11, KIF15, KIF18A, KIF22, KIF23, KIF26A, KIF2A, KIF2B, KIF2C, KIF3A, KIF3B, KIF3C, KIF4A, KIF4B, KIF5A, KIFAP3, KIR2DL1, KIR2DL2, KIR2DL3, KLC1, KLC2, KLRK1, LAG3, LAP3, LGALS1, LGMN, LILRB2, LNPEP, MALT1, MAP3K7, MARCHF1, MICA, MICB, MR1, NCF1, NCF2, NCF4, NFKB1, NFYA, NFYB, NFYC, NOD1, NOD2, OSBPL1A, PDCD1, PDCD1LG2, PDCD2L, PDIA3, PSMA1, PSMA2, PSMA3, PSMA4, PSMA5, PSMA6, PSMA7, PSMA8, PSMB1, PSMB10, PSMB11, PSMB2, PSMB3, PSMB4, PSMB5, PSMB6, PSMB7, PSMB8, PSMB9, PSMC1, PSMC2, PSMC3, PSMC4, PSMC5, PSMC6, PSMD1, PSMD10, PSMD11, PSMD12, PSMD13, PSMD14, PSMD2, PSMD3, PSMD4, PSMD5, PSMD6, PSMD7, PSMD8, PSMD9, PSME1, PSME2, PSME3, PSME4, PSMF1, PYCARD, RAB10, RAB27A, RAB32, RAB33A, RAB34, RAB35, RAB3B, RAB3C, RAB4A, RAB5B, RAB6A, RAB7A, RAB8B, RACGAP1, RELB, RFTN1, RFX5, RFXANK, RFXAP, RIGI, RILP, SAR1B, SEC13, SEC22B, SEC23A, SEC24A, SEC24B, SEC24C, SEC24D, SEC31A, SELP, SH3GL2, SLA2, SLAMF7, SLC11A1, SNAP23, SOCS5, SP1, SPTBN2, TAP1, TAP2, TAPBP, TAPBPL, TGFB1, THBS1, THBS4, TIGIT, TLR4, TLR8, TNF, TNFRSF14, TNFRSF18, TNFRSF4, TNFRSF9, TNFSF13, TNFSF4, TNFSF9, TRAF2, TRAF6, TREM2, TREX1, UBE2A, UBE2B, UBE2C, UBE2D1, UBE2D2, UBE2D3, UBE2D4, UBE2E1, UBE2E2, UBE2E3, UBE2F, UBE2G1, UBE2G2, UBE2H, UBE2I, UBE2J1, UBE2J2, UBE2L3, UBE2L5, UBE2L6, UBE2M, UBE2N, UBE2NL, UBE2Q1, UBE2Q2, UBE2R2, UBE2S, UBE2T, UBE2U, UBE2V1, UBE2V2, UBE2W, UBE2Z, VAMP3, VAMP8, VEGFA, VEGFB, VSIR, VTCN1, WAS, XCL2, YTHDF1

Column: 41467_2023_38113_MOESM5_ESM.xlsx-SD6-Unnamed_12; 41467_2023_38113_MOESM5_ESM.xlsx-SD6-Unnamed_16
Caption: GvL effect. We thus analyzed a cohort of 494 patients (median follow up 27.5 [**1**)  Supplementary Data 1-8
Genes (36): AP2A2, AP3B1, ARID5B, DCST1, DCTN1, DDX60, DNM2, DYNC1H1, FCER1G, FCGRT, HELZ2, HIF1A, IFITM1, IFNA6, IP6K2, ISG20, ITGAL, KIF26A, KIF4B, LILRB2, NCF1, NCF2, OAS2, PSMB11, PSMD6, PSME4, PSMF1, PTPN11, RSAD2, SCRIB, TGFB1, TNFSF13, TREX1, TTLL12, TYK2, XAF1
